Paper: PMC11171397
Source: Rummagene, which extracts columns of genes from supplementary tables. Genes are given as human symbols even where the study used another organism, and not in the table's order.

Column: animals-14-01554.nxml-Table_1-Gene
Genes (7): FSHR HPRT1 GNRHR GNRH1 CYP17A1 CDH6 CYP19A1
